Paper: PMC12847983 (part 1 of 3)
Gene lists read by software from the paper's tables and supplementary files (Rummagene). Names were converted to human gene symbols, whatever the organism studied; row order is not kept.

Column: 41419_2025_8296_MOESM3_ESM.xlsx-ASO_Lent_up-Gene_name; 41419_2025_8296_MOESM3_ESM.xlsx-ASO_Lent_up-Ensembl_Gene_ID
Genes (67): PPY, DSC3, MEGF6, ANKUB1, SLC6A12, VCX2, ACSL6, MAP7D2, ATP8B3, SPOCK2, ANKRD1, CFAP251, FBN1, SLAMF7, PRDM7, FRZB, VWF, PAEP, FAM184B, FUT3, PLEK2, CCN5, ZNF610, F5, PSG4, ITGAX, GPX5, KRT23, FBLIM1, ZSCAN18, LPAR2, MYCT1, CPA4, MYH7B, AHNAK2, FRAS1, LCTL, PADI1, GDPD3, EPHA10, SLC13A3, ALDH3B2, HTR3B, TGM5, H2AC6, CD22, SIM1, PIWIL2, CES3, NMRK2, LDHD, CATSPERG, DRC5, TLE2, LAMP3, ZNF585B, C2, MYL10, CRYAB, CTSS, ATL1, KRT81, HPCAL4, HLA-DMA, SYNPO, PLA2G4C, DKK1

Column: 41419_2025_8296_MOESM3_ESM.xlsx-ASO_LENT_down-Gene_name
Genes (62): KCNQ4, H1-5, LPP, FGF12, KIF26B, ASPRV1, CXCL14, KIAA0319, RAD51B, LSAMP, RAB3C, SIPA1L1, CRTAC1, MAP2, DCHS1, CDH12, TRIM48, CARMIL1, PDGFA, SRPX2, NPTX1, GREM2, CCL2, FRG2C, TMEM163, ITGA11, MACROD2, H3C2, FRMD5, CASS4, UNC5B, IDUA, OXTR, CCL18, PCBP4, GNG7, ROBO2, PLEKHH1, ITIH5, LRMDA, PSD3, TSHZ2, SPTBN5, H2BC17, CADPS, FXYD3, ANKS1B, VIPR1, OTULINL, BMP6, THSD7A, TAFA5, KLHL20, GPC5, TRAPPC9, NLGN1, ZCCHC7, FAP, PRDM2, GSN, EBF1, GSE1

Column: 41419_2025_8296_MOESM3_ESM.xlsx-ASO_LENT_down-Ensembl_Gene_ID
Genes (58): SIPA1L1, OXTR, CRTAC1, ANKS1B, H1-5, LSAMP, FRMD5, KIF26B, ZCCHC7, THSD7A, ITGA11, LRMDA, CARMIL1, GNG7, VIPR1, PLEKHH1, FXYD3, FRG2C, ROBO2, GREM2, NPTX1, PCBP4, FGF12, BMP6, CCL2, UNC5B, CASS4, MACROD2, KCNQ4, PRDM2, GPC5, CXCL14, NLGN1, SRPX2, OTULINL, ITIH5, CDH12, TSHZ2, SPTBN5, TRIM48, PDGFA, IDUA, RAD51B, CADPS, LPP, DCHS1, TRAPPC9, KLHL20, TAFA5, GSN, KIAA0319, FAP, TMEM163, MAP2, PSD3, LINC02798, EBF1, RAB3C

Column: 41419_2025_8296_MOESM4_ESM.xlsx-Feuil1-Gene_Symbol
Genes (211): MYCBP2, RBM39, RBM14, RPL18, HDAC2, TOP1, CCT6A, CEP350, HACD3, FBH1, ATP2A1, COPB2, PFN2, C1QC, TNRC6A, SLC3A2, UBR5, ANKHD1, FASN, CDK3, CTPS1, PSMA7, TUBA1C, NUCLEOLIN, PC, C1QB, ANXA2, TEX9, MYH10, ZNFX1, ARL6IP4, PRSS2, SKP1, HSPA6, NXN, DYNC1H1, EEF1A1, TUBB6, HSPA5, PFKP, TUBA1B, ACSL1, HPGD, USP54, TNRC6B, SLC25A6, HBB, HSPA2, PCBP2, SUB1, FARSA, ZNF280C, DMXL2, MAGEC1, VAT1, RPA1, CIRBP, YBX3, CSRP2, YKT6, RNPS1, KRT78, RAE1, CDSN, RPA2, PSMD2, PURA, CAD, H3C15, HNRNPF, HNRNPM, CHD9, MSH6, TUBB, HELZ, HLTF, EIF4A2, TIMM13, MUCL1, ARAF, NUP214, XRN2, PLEC, RPL29, TUBG1, PCBP1, UBR4, DHCR24, RNH1, ACTG1, HNRNPAB, EIF4ENIF1, SMG5, RPL23, MYL6, PRKDC, BLMH, TXN, CCT3, TMEM165, RANBP2, HSPA1L, PCNA, ATP1A1, RBMS3, XIAP, RPA3, SSBP1, PRRC2A, TBR1, HNRNPH2, TARDBP, YBX1, NTPCR, PURB, WNK1, GNG12, TUBB2B, HBA1, ACACA, DHX36, TMPO, PKM, ASAH1, PPT1, NONO, HSPA8, MYL12A, HSP90AB1, FABP5, ZSWIM8, PARP1, WDR81, DDX19A, PSMC6, HSP90AA1, HSPD1, ESPN, PIK3C2A, DNAJB11, PRDX2, CTAG1A, MTOR, RPL7, WDCP, AGO2, MSI2, SRSF7, OSBPL11, SPTB, HSPB1, CHD3, GNAI3, PRRC2C, PRDX1, GALK1, SFPQ, PHGDH, GAPDH, CEP295, MYH9, BIRC6, EIF4E2, MDN1, MYO9B, UBA52, MSI1, RPSA, ACSL3, ACTA2, GIGYF2, CTSB, SEC16A, SLC7A5, TUBB4B, UBAP2L, RPS3, CA1, SQSTM1, ATP5F1A, PRRC2B, RPL11, TUBB4A, SDF2L1, RPS14, CCDC13, LDHA, SLC25A3, CCT4, PABPC1, DDB1, MCM7, RPLP2, PRSS3, MTHFD1, PCMT1, ANKRD17, DNAJA1, DIAPH1, RAF1, TUBB3, RBPMS, ARFGEF2, SBSN, XRN1, AGO1, MYH14, GCN1, TCP1, SIPA1L2, HNRNPD

Column: 41419_2025_8296_MOESM5_ESM.xlsx-DHX36_IP-up-Gene_name
Genes (1541): RAD51D, GSK3A, PRX, TERT, ANGPT1, TRIM56, ITSN1, UIMC1, STXBP5, NMNAT3, INTS4, DNAH8, METTL22, ATRIP, SPATA32, KMT5A, COL9A2, DEF8, SH2B2, SNX25, NCK2, KCTD17, HMGXB3, EXTL1, ZNF839, UBXN6, UFSP2, CLTB, DDX31, CC2D1B, ARHGEF18, CBLN1, MRPL53, MYLIP, TMEM42, GDPD5, LIN9, TMEM132A, TTC9B, EFNB3, ADAMTS13, KLF16, DLAT, PTPN21, POLD2, LARGE2, GUSB, GRK3, POMZP3, PBX2, ASPHD1, WHAMM, AIFM2, PRMT2, NUP210, MAGED2, DGCR6, ABCD4, EGFL7, ATRNL1, MBD3, IFI27L1, PDE10A, ZNF358, TC2N, CHST2, SLC25A28, N4BP1, ZNF286A, MST1, CCM2, GNB1L, KDM5D, ATP6V1B1, ARPC5L, ST8SIA1, C19orf47, ZBED2, HNRNPAB, NPIPA8, RANBP1, SH2B1, C2CD2, OSBP, MLLT1, ATAD3A, UBE2M, BAZ2B, MRPL12, HIRA, TPCN2, SETD1A, UQCC5, PGM5, ZNF561, ANXA6, MEPCE, FRS3, NBEAL2, ELK1, ACTN4, PTAR1, CBX8, TCEA2, ZNF512B, CLPTM1, OLFM1, RASGRP2, PPM1N, PTPN12, CCS, LIME1, RPL36, HNRNPA1L3, PIN1, PHACTR1, RYK, GTPBP2, RHBDD3, ZNF316, ZNF653, NKX3-2, BICDL1, COPS5, GPAT4, DENND1A, ZNF81, GET3, EME1, BLVRA, TEDC1, EHMT1, NELFB, CDS1, SOWAHC, RELB, CNKSR1, UNKL, MAPK8, NFX1, PAXIP1, SEL1L3, B4GALT2, POFUT4, JPH3, TEKTIP1, AUNIP, FOXH1, PBX4, SNUPN, IGDCC3, NLK, ATXN7L2, KCNK5, PTK6, USP31, ENTR1, BDH1, ESPL1, ANAPC11, MMP15, RBFOX2, SLC12A8, ILF2, HNRNPD, ATXN7L3, UBTD2, ADCY5, PIAS4, ADCY6, SMARCD2, GSPT1, PRKRIP1, SH3GLB2, FAM149B1, ZNF205, SDSL, PABPC1L, RTN4RL1, CCNE1, CRAMP1, ITPR2, STX6, RHBDL3, MTMR10, FANCE, ATP9B, ICAM3, TBC1D32, MROH6, TERF2, PPP2CB, FLYWCH1, KHSRP, AFTPH, TONSL, PIK3C2B, CLN8, KCP, OBSL1, SLC4A3, EPHA2, P2RX6, MAN2A2, HAUS8, GLRX3, SURF1, IL10RB, MTCP1, G3BP1, BCL2L2, SMOX, PAAF1, FBXO41, TSPY10, SAE1, ANKRD16, UBE2B, NSD2, MAML3, TMEM121, CLK1, ZNF782, ARHGEF11, PRR14, SLC25A25, ADAM8, HOMER1, MPP3, ZC3HAV1L, SEMA3F, MED6, RAPGEF2, EIF4ENIF1, N4BP3, DDIT4, CHAD, STKLD1, RGS20, UBL4A, PPP4R3A, MAP3K10, FSTL4, PEX10, GIGYF1, TOP6BL, DEDD2, MBIP, PCNX1, SH3BP5L, NUDT18, DORIP1, BFSP2, POLM, RUNDC3A, TBX2, HTRA2, BLMH, ARIH1, TCFL5, TAF1D, EWSR1, ADRA2C, WDR54, SPRN, LRRC73, TSLIG3C, DENND5A, CELSR2, NT5C3B, SMCHD1, DUSP11, GRK5, CASKIN1, EOMES, FAM89A, HCN1, BRAT1, WAPL, NDUFAF2, GRPEL2, POMT2, CRTC1, FKBP1B, APLP2, TREH, EDEM1, COX6C, PITPNM1, HSD17B14, SLC22A17, CCNL1, TRIR, YKT6, SPNS1, CHAF1A, RBM12B, TARBP2, STMN3, ARID3A, VILL, TMEM266, RHBDF1, STX18, MET, JMJD4, FKBP8, MRM2, FUZ, ASL, CIRBP, MRPS34, ZNF787, BORCS5, MMP17, KCNH3, GNB1, OLIG2, SETD6, USP34, C17orf67, RAB26, ZC3H10, AGO1, EPHB4, GLB1L3, PMVK, TRIM41, CAPNS1, DNAJC5, MIB2, PHLDB1, OXLD1, INKA2, STARD10, NRTN, SPR, CSAG1, SLC12A9, TMEM74B, CARD10, SEC13, PEX7, ZNF383, ARAP1, RFTN1, TTC12, MBLAC1, CFAP410, LARGE1, TTC7A, EIF4G1, CD63, RPUSD1, PPFIA3, FRMD5, LSR, TSPAN31, SCLY, ZZEF1, RBM10, PRKCZ, RNF126, NBPF12, SLC22A23, DTNB, IMPDH2, STAT5B, AGER, ASH1L, FXR2, ACTN2, ITGA7, ABCA2, DNHD1, CLASRP, SDHC, DRG1, HMOX2, MAPK3, PYROXD2, MIIP, FOXK2, C21orf58, CCDC142, DUS1L, SLC25A34, ATP5PF, HSP90AA1, FUS, TRIM45, METTL13, LRRC1, FAM227B, NOTUM, MRPL24, TXLNG, RGL4, PIGX, LRP5, MON1A, CNPY4, LYSET, ADGRL1, MEGF8, UCK2, DZIP1L, ALYREF, HIC2, SAT2, ALS2CL, PRXL2B, MAFK, NOL7, INCENP, TXNL4A, AKT3, SRP68, ALDH1A2, DOCK6, FBXO17, TRMT6, PPP1R16A, CCDC78, DHRS4L2, TRPM3, PTGFRN, NLRP1, PPP1R9B, TXNDC11, MRPS25, MTURN, CCDC154, RBM39, GPSM1, GRPEL1, POU2F1, HAND2, PIF1, ATOSB, HERC1, CTNNA2, ANKRD23, PHF12, CCDC28B, BLOC1S4, FAM228B, PSMD13, ZNF778, SAP30, TEF, ALG1, KCNQ5, CUEDC1, P3H3, CDAN1, ADAMTSL5, INSYN1, BIRC7, CERS2, PRP4K, KPNB1, SURF2, SLC23A3, B4GALNT3, LAMB3, NPIPA1, RBFA, PPP1R3F, ORAI2, HACL2, INTS15, ATPAF1, PLXNA3, ZRANB1, CKB, CFAP157, ATP2A1, MSN, GTF3C2, NUBP1, PSMD4, PLXNB2, NOTCH1, SLC66A2, TPTE, GNL1, HUS1B, TEP1, SMARCE1, DUS3L, CACNG4, GNPNAT1, SF3B3, FUNDC1, P2RY11, EN2, GSE1, ASPNAT, POLE, LYNX1, NXF1, FLVCR1, FAM124A, DHRS12, GTPBP6, ANKRD28, BMP1, MUS81, VEGFA, BAIAP3, SAV1, TDP2, ARPC4, MDFIC, UTRN, KCTD2, TTLL1, WDFY3, ZNF775, SEMA3B, LPAR2, TSPAN4, RRS1, RNF5, MAPK11, PKDCC, CIC, PRNP, RXRB, MRPL49, RNF112, PRPF3, HEXIM1, KIF15, ATF1, DGKH, NFATC2IP, KCNN1, GNAZ, EZR, CDK19, CAPN10, THOP1, TET3, NBEA, HNRNPA1, CES2, LRP4, HOXC13, PACC1, TRA2B, FASTKD4, ANKRD6, ZNF513, FOXO4, CGREF1, PLK3, IER2, KLHL17, DNAH7, CDC34, ERLEC1, THAP4, NTN1, LRRC37B, WDR4, SMCO4, ABHD5, MPST, FAM174A, PPARA, TMEM184A, TRNP1, KDM6B, EVA1C, SENP6, OTUD5, CDC25A, JAG2, COL9A3, WRNIP1, PRPF40B, GATAD2A, UBP1, KANK3, MZT2B, NPM3, PTP4A3, SLC27A3, TDP1, MAFB, CCDC107, NOD1, LRRC59, NBPF14, TRA2A, SLC37A1, ASRGL1, LTB4R, NDUFB2, METRN, COMMD7, FAM3C, RILPL2, TAF1, PURB, JSRP1, RNF217, UFSP1, WSB2, RAP1A, TMEM185A, SKI, DEF6, UBE2K, MSI2, MBD1, ZNF142, C11orf68, MLLT10, REPS2, ATP10A, SEPHS1, AIP, FLOT2, DGKA, ELL, PRR5L, NAT14, AMIGO1, TRAF2, TMEM51, DAPK3, TENT4B, ZGPAT, CLCN2, GAL3ST4, SART1, ATAD3B, SNRNP25, PTH2R, RNF121, ZNF837, TMC6, ZNF34, SEMA4C, LTBP3, GSG1L, KCNMB4, ABCC2, FBXO2, GNPTG, MAP3K5, NDUFAF5, BAIAP2L2, SBNO2, TYMP, ANKIB1, DOLPP1, MAST3, SLC10A3, DYNLL2, MORF4L2, PPP4R1, RBM38, C11orf71, DHX57, TNPO2, IGF2R, LRRC37A2, ATG101, ATXN1L, PDGFRA, LRP1, PANK1, YEATS2, FOSL2, EDC3, NOX5, GAR1, ANKMY1, RHOT2, ZNF576, HCCS, DMRTA2, PEX11G, MAGEF1, PPP1R37, BICD2, MCRIP2, CARNMT1, GALNT11, INPPL1, PPP1R14B, RABEPK, EMC9, DIS3L2, IGFN1, NHLRC4, TOM1, IGFBP6, ENTREP1, GGACT, SPTBN5, NCKAP1, MYCBP2, CPOX, WDR45B, FZR1, GBA2, HDAC11, TPRG1L, ZNF821, ST3GAL2, NMB, KIAA0753, ABCC10, RNF170, PLEKHH3, NFKBIZ, ARHGAP22, ARHGEF40, NEURL4, VKORC1L1, LRRC56, GRAMD4, CMTM2, TFEB, ABR, ELOVL1, NME1-NME2, PLXNB3, DUSP15, BATF3, FKBP10, CPLANE2, LMBR1L, CSRP1, HDAC3, D2HGDH, MPRIP, PALD1, DGKZ, PWWP2B, AGFG2, ABCB4, APOA5, NLE1, ZNF587B, WTIP, POU3F3, REPS1, TBCC, PKP4, PXDC1, LAMA1, KLF15, HOMER3, MAPKAP1, METRNL, ITPK1, FKBP4, TIMM13, PELI3, ARVCF, ATP6AP1, MEI1, PSEN2, RECQL4, KAZALD1, SLC37A3, CARS2, SUGP1, MRGBP, HARBI1, CNKSR3, KIFC2, NBPF20, PGBD5, POLR1C, SLC9A5, REV1, ARPC1B, SAMD4A, TVP23A, FANCG, RING1, FOXA3, H2AZ2, DERL2, PHETA1, U2AF1, IER5, P2RX4, PABPN1, SS18L1, LEMD3, RYBP, DUSP10, NUDT2, PHF23, ARHGEF10L, WBP1L, UQCC3, ABI2, P4HA2, E2F4, ARID3B, BLTP1, VEGFD, TTF1, RRAGC, IGFBP2, NT5DC2, FLT4, ADGRV1, ZNF517, KATNIP, ZMIZ2, ZBTB22, ACACB, CNTN3, ZNF202, ILRUN, CSGALNACT2, PKD1, PHF10, TXNL1, ZNF609, ZNF395, PTPRH, EXOC3, RSPH14, PLCB4, ZNF684, CD82, ING2, ADARB2, EOGT, MBD2, AP2A2, ADCK5, INAFM2, ELOC, DEPDC5, HEMK1, FARSA, FERMT3, HNRNPLL, PIDD1, CACNA1H, SPTLC2, LURAP1, AEBP2, SH2D5, ZNF641, ADAM17, TIMM23, NME7, LPAR1, MED12L, RAD52, BRMS1L, TNRC18, HNRNPA1L2, CCDC102A, DHX37, PCSK6, PARP6, KAT5, MFHAS1, LZTS3, ABHD16A, STK11, PLXNB1, SSBP4, IL17D, AGPAT3, CDR2, CTAG2, ZNF784, LYG1, PADI2, FCF1, PURA, FAAH, FCGRT, RHBDL1, HNRNPL, FBL, PHLDB3, DHX36, LAMC3, NCBP3, HAPSTR1, IL21R, AGAP3, STOX2, DCDC2B, COPS6, FZD7, EPHB3, MYO15B, CNPY3, ZNF692, ENHO, EIF3G, KIAA0930, SSNA1, PNPLA6, TRMT61A, MAMDC4, SMO, ZFYVE1, ANKRD33B, PITPNM2, QDPR, SUZ12, HLA-DMA, NKAIN4, CBLN3, RRP7A, RFC2, PHLDA3, KIFC3, NIBAN2, SNF8, RUFY1, TAGLN2, UPP1, PDE9A, APBB1, KIAA2013, CDADC1, EML6, PGAP6, GPKOW, SH3TC1, SELENOH, SCRIB, TRNAU1AP, FAM13B, PHPT1, PRDX5, MVD, CPSF4, CLCN6, DIP2C, MMEL1, SMG1, MNMIP1, TPRN, NXPE3, PPFIA4, ATP13A1, PRRC2B, SLC4A2, SAP30L, TEX2, C16orf95, DHX35, GABPA, SHB, AOPEP, MID1IP1, SPTB, ARHGEF1, EMILIN2, PICALM, TNIP2, ABCA5, RGP1, DEAF1, ITGB5, RCN3, LOXL2, TRIP12, SLC52A2, HILPDA, DNAJB5, CES3, TIMM8B, TOR4A, CCDC43, DENND3, PARK7, XPO6, ACTR1B, DDX54, RRP1, RNFT2, ZDHHC11B, NVL, WNT10B, STK39, MAP3K11, CBY1, DVL1, LYSMD2, ANKS3, PDIA5, MACF1, DNMT3A, SUGT1, ENTPD8, RASSF7, KDM3B, GON7, MAPKAPK5, CASP3, SRPRB, NR1H3, ANKHD1, ENKD1, AVEN, ZNF768, MYO9A, TRIM46, SPDEF, ZBTB48, CCZ1, OBSCN, LRP3, TRIM3, TTC7B, APOM, POMGNT1, IDH3B, SSUH2, HOXD3, PDIA2, ZC3H7B, U2AF1L4, TTI2, HR, NOXRED1, PABPC4, RNF32, RAB17, ALPK3, ETFB, TCIRG1, CD72, NPHP3, PAQR6, TDRP, RFLNB, WDR27, RPS6KB2, NAB2, MDGA1, DDX42, UBE3B, IFI27, MTA3, ZNF276, ESYT2, PTCH2, PPAN, MXD4, PDE8B, ITPR1, RALY, BICC1, ETF1, TMED3, RRP9, SLC5A10, PPP1R26, TMEM54, EPC2, CAMTA1, TERF1, HSPG2, SPACA6, SLC27A4, ABCA7, U2AF2, MSRB1, PCNX2, SCRN2, ZNF219, SFXN4, ARHGDIG, CATSPER2, FBXO44, SLC22A15, FAAP20, DNMT3B, PLXND1, MYH7B, BRPF3, ARHGEF17, IQCE, YPEL4, COL7A1, HGFAC, PLEKHM2, COL27A1, ARHGEF39, SPINDOC, TMTC4, PDZD4, RCC1L, PDLIM3, EHMT2, GNAI2, ZNF550, YBEY, SMAD6, RAB11FIP3, FAM149A, LDB1, RABGEF1, SLC26A11, NOXO1, NUBP2, PIP4K2B, LUC7L, MAPRE3, UBR5, FBXL14, RDM1, PIEZO1, DUSP7, MAPK12, C11orf96, GAS1, MEIOC, PDE2A, TNFRSF10C, REV3L, HDAC1, ELMO3, IFT140, SESN3, FBXO31, ARL3, XYLT1, CLDN15, ZDHHC21, CRLF1, CHD3, ELMOD3, CYBA, GPR35, ERMP1, NFRKB, ADCY9, ARF6, PPP3CC, TBC1D17, NBPF10, PIWIL2, DDX51, ZFAND2B, GGT7, CHCHD4, SLC25A20, ST3GAL5, ZNF236, BRD1, ATG16L2, DBNL, MPND, AGAP6, CCZ1B, CPT1B, DMPK, ST3GAL4, SUSD2, TBXAS1, B4GALNT4, LDLRAD2, GDI1, FBXL6, LSM4, STARD9, AHNAK, PANK3, PARL, MARF1, DPH7, BOD1, RALBP1, MAP3K4, DZIP1, HEBP2, ANKRD13D, MFSD12, LLGL2, ZSWIM7, PLXNA2, TAS1R3, TEDC2, TTC13, PDRG1, DHRS11, TESK1, GPR162, ZFTRAF1, POLR3E, ZC3H12A, ANKS6, TACC3, ZNF324B, CYTH1, THBS3, IMPA2, AUP1, RNF215, HDGFL2, ST6GALNAC6, ATP7B, FLNC, MZT2A, PKN3, RBPJ, DNAH17, KMT5C, MALSU1, CACNB1, KHK, RAPGEF1, METTL25B, VAX2, KCNK7, VCX, ARHGAP11B, PI4K2B, LCAT, MYDGF, RIMKLB, MANF, ROGDI, NPIPA5, RRM2, EMID1, TNFRSF25, DDRGK1, SCNN1D, STK16, CAPN15, C16orf86, NAA50, SEMA6B, KIAA1614, C3orf62, NDUFS3, CCDC127, KLF13, DNAJB2, NAPEPLD, OGFOD2, CCND3, CYTH2, CBFB, SEPTIN3, PRMT7, LARP1, NFATC3, TMEM80, TAOK2, CBARP, PMS2, TRIM33, ATP6V1F, UBE2Q1, GALK2, CDKN2A, TPSG1, PTRH1, RPL22L1, XPO7, AXIN2, CIDEB, IGSF9B, SEMA6C, BANP, SLC22A1, ATP8B2, MAP3K14, MRFAP1, MAN1C1, PANK2, ARHGEF10, MRTO4, LIN7B, FGF22, RNASEH2C, RTKN, RNF113A, ZCWPW1, ITGA9, JOSD2, C2CD2L, CXXC1, CCDC146, APOE, SHANK3, SUPT6H, PSD2, VPS54, DNAJC9, BCR, ST8SIA5, SGSM2, DMTN, FBF1, EMILIN1, PET117, NOXA1, RBM26, SENP3, MICOS10, KCNG1, CLPTM1L, CCDC24, AKR7L, KLHDC4, ZNF497, C8G, NOP53, LYSMD4, TRAF3, TMPRSS9, USH2A, TOP3B, ZNF598, MGAT5B, ADCY2, EVC, EMD, FBXO4, PPP1R12C, UQCC4, MAPK8IP3, TRIM39, TP53I13, TTC8, NEDD4L, TTLL11, ERICH1, WDR90, DNAH1, TBC1D30, SAAL1, INKA1, MAPKAPK2, SLC29A4, RAI14, SIRT7, AIFM3, EVA1B, CHKB, RPS27A, FABP6, ADAMTS20, TAFA5, RAB40C, SPEG, PILRB, PIP5K1C, XYLT2, MAT2B, RBM8A, RBM5, SZT2, HEXIM2, KCNJ4, EGLN2, PGD, ADGRB2, HRAS, ZNF76, TNK2, GADD45A, PYCR2, NELFCD, PRSS27, PGS1, PLA2G6, SREBF1, SIPA1L2, PKD2, TATDN2, RAP1GDS1, DNAJB11, CRELD2, KHDRBS1, BAX, TM7SF3, SLC45A4, ZFYVE19, GMPPA, ZCCHC18, MAPK13, RNF166, FNDC4, ZGLP1, SPINK2, LAMTOR5, TMEM94, C8orf58, TMEM39A, CTBP1, NFATC4, HINFP, UBQLN4, PTP4A2, PARP10, FLNB, DMWD, FAM131A, UEVLD, SFMBT1, FAM24B, ADCY1, KLHDC8B, ADGRA2, CDK9, ARHGEF25, SPIRE2, STOML1, PLEKHG5, ESRRA, BOP1, SEPTIN4, SMG9, SYNE2, INO80B, ATP6V0A2, NOP9, HES6, PLEKHG3, CAMK2B, TCF3, KCTD15, GJC2, KLHL36, MGME1, PGRMC2, GALNT3, ZKSCAN1, ARL4D, SCAP, REXO1, SMDT1, GCLC, YJU2B, TELO2, MED10, AGAP4, USP24, EDF1, CELSR3, GREM2, JPH1, NR2C2, PCOLCE2, CFAP44, DENND4B, TRIP10, CCDC148, ZBTB18, SMURF1, COX4I1, BCAP31, MYL10, PSAP, KCNH8, PHRF1, HPCA, PTPRF, AAMDC, SLC12A4, FURIN, SPATA33, SPAG8, CERS1, TMED1, TDRD7, SAFB, NAB1, LEMD2, FCSK, GNG11, AXIN1, CDKN2D, ZNF607, MLYCD, GABBR1, LENG9, PLEKHO1, TSPY2, INO80, SPRYD3, KIF3C, DEPTOR, FAM89B, CNIH3, CMTM1, ENGASE, BIN1, FAN1, RAB28, DCST2, RBM7, GFER, DNPH1, GIPC1, HSCB, OAZ1, DACT3, AKR7A3, ATP5MF-PTCD1, ABHD17A, DCAF4, FEZ1, TGM1, SDF2L1, HNRNPUL2, MAP3K9, TYRO3, SLC25A29, TRMT2A, TIPE2, ZNF335, CNIH4, WDR59, SLC26A6, ASB1, PCNX3, MED13L, IFI35, THRA, ETAA1, DET1, TMEM160, BRD2

Column: 41419_2025_8296_MOESM5_ESM.xlsx-DHX36_IP-up-Ensembl_Gene_ID
Genes (1531): LRP1, INO80, IGFN1, DUSP10, ZNF550, LRRC56, SAE1, FABP6, ZNF316, KIFC3, DHRS12, NOP9, MAPKAPK2, GRPEL2, FMC1, RBFA, COPS5, ZBED2, KLHDC4, PRPF40B, POMGNT1, NELFB, MRPL12, NIBAN2, BAIAP2L2, PIWIL2, ZKSCAN1, PDE8B, SPNS1, HES6, SLC22A15, ERICH1, BIN1, MAPK12, FKBP4, TPRG1L, GNB1L, NAB2, SEMA3B, CYBA, CENPS, TONSL, ASRGL1, CERS1, NT5DC2, RAB28, GAR1, EFNB3, ADCY6, ADAM17, INSYN1, ITGA9, PPP4R1, OBSL1, VEGFD, ASH1L, MAPK8, LRP4, C2CD2, EMILIN2, DDX54, HEXIM2, FLVCR1, FAM149A, ESRRA, MANF, WSB2, INCENP, HCCS, ENHO, C16orf86, AIFM2, ANGPT1, SEMA6C, INTS4, PKDCC, MED12L, TERT, CLPTM1L, POFUT4, ZDHHC11B, TBCC, EME1, KHK, FXR2, ACACB, CRLF1, RBM7, MBIP, DGCR6, LYNX1, SBNO2, DENND4B, PHRF1, MTCP1, NPM3, MGME1, NPIPA8, DHX37, UBE2B, ALPK3, TCF3, EVC, UBL4A, MED10, NVL, ZNF517, LRRC59, MYO9A, PPM1N, NME7, PIEZO1, PGS1, TRIM3, ADCY9, SS18L1, ACTR1B, RABGEF1, NHLRC4, WDR45B, UCK2, IGF2R, MSRB1, ADAMTS20, PANK3, GABPA, TAGLN2, LAMTOR5, WDR90, IFI35, COMMD7, DGKH, NR1H3, DEPTOR, CCDC142, PKD1, APOA5, P2RY11, KCP, REV1, NOTUM, SMO, IDH3B, FLT4, BAX, EML6, ALG1, RALBP1, FBXL14, ELMOD3, MGAT5B, GAL3ST4, ABHD16A, LDLRAD2, LRP3, FLNC, CMTM1, FASTKD4, INKA2, SAFB, SPRN, RNF121, CNKSR3, SENP6, CBY1, MAP3K11, ZNF784, QDPR, MEI1, PLXNB1, MDFIC, PRMT2, TXNDC11, KCNMB4, ARHGDIG, MRPL49, ZC3H10, SEC13, ARHGEF18, SH2B2, SRP68, APBB1, SFXN4, AIP, ANKS3, TMEM160, TBC1D17, PIN1, TRNAU1AP, OLFM1, PPP1R37, RILPL2, INKA1, U2AF1, TMED3, MTMR10, IQCE, MET, EHMT2, LEMD3, OLIG2, SRPRB, TELO2, PDZD4, ELMO3, FAN1, ST3GAL5, TSPAN31, SEMA4C, YJU2B, MBD2, PALD1, COX4I1, MAST3, HLA-DMA, TRAF3, USP24, UBP1, HOMER3, MNMIP1, LTBP3, MORF4L2, VCX, TPSG1, ANKRD6, TSPY10, WHAMM, METTL25B, USP34, KHSRP, MIB2, PWWP3A, TDRD7, MST1, ZNF607, CCDC127, PTRH1, SENP3, CDKN2A, ZNF775, ACBD6, SLC12A9, TMEM74B, FRS3, UQCC3, DET1, CBLN3, DDRGK1, GPAT4, TM7SF3, SEL1L3, NRTN, TRIR, FUZ, CIRBP, ZNF497, GMPPA, ADCY1, VPS54, MYDGF, ATP5MF-PTCD1, KIAA0930, PHLDB3, P4HA2, CNTN3, TSPAN4, KLF13, CKB, PLXND1, PSMD13, CGREF1, SNRNP25, UBTD2, FOXA3, SPTLC2, UBE2M, SLC26A11, FZD7, SEMA3F, CARS2, CES3, RNASEH2C, POLR3E, GGT7, DUS1L, SEMA6B, EOGT, GAS1, FBXL6, EOMES, SCAP, ZNF383, TDRP, METRN, HNRNPD, TRMT61A, ABR, PPP1R9B, C19orf47, PURA, TMEM94, SLC5A10, TRA2B, TAFA5, KCNJ4, MPST, LTB4R, SLC45A4, KAZALD1, HACL2, UBE3B, TTI2, PGM5, AGO1, AGPAT3, ELL, DMWD, RHBDF1, INPPL1, PRPF3, LIME1, PXDC1, NFKBIZ, FAM174A, REPS1, ZC3H12A, ZNF684, TOP6BL, MZT2B, COL9A2, MID1IP1, WASHC1, ZSWIM7, B4GALNT4, RNFT2, PI4K2B, SUZ12, EZR, ZNF236, SNX25, GNPTG, ANKIB1, MPRIP, ANKRD33B, TRPM3, PKP4, SMCHD1, JMJD4, ETF1, CLPTM1, SFMBT1, SSNA1, ITGB5, DACT3, ALS2CL, PLXNB2, PCOLCE2, KIAA2013, ZNF778, CHAD, ILF2, ENTREP1, NAT14, JPH3, DEDD2, PPP2CB, LPAR1, ARHGEF10, KIF15, PSD2, ZFAND2B, MAPK8IP3, TRIM41, RPL36, KCNK5, FAM227B, ZNF576, MYO15B, CNPY4, NOTCH1, PTPRF, LDB1, KMT5A, ZMIZ2, PGRMC2, SLC25A34, TBC1D30, N4BP1, CLN8, ATRNL1, PDIA5, CDC25A, PANK2, ADGRA2, TMPRSS9, BRPF3, HAUS8, PSMD4, ABHD5, GNB1, NUBP2, ZNF34, TATDN2, TPCN2, ATP6V1B1, NPIPA1, CCDC107, STK11, NFATC2IP, MAML3, SLC25A28, GPR35, RAB40C, TCFL5, WBP1L, AUP1, MBLAC1, CD63, N4BP3, PTH2R, DNAH1, EIF4ENIF1, TBXAS1, ADCK5, ABI2, MTURN, MAP3K4, FAM24B, SAT2, ITGA7, ESPL1, AGAP6, SH3GLB2, BMP1, PDE2A, SLC22A17, AOPEP, TRIM33, IFT140, IER5, HSP90AA1, CXXC1, PILRB, GBA2, BICD2, PDIA2, ZCWPW1, PPARA, SPIRE2, UBQLN4, AGFG2, IER2, HUS1B, TEP1, SNF8, TTLL1, DZIP1, RRS1, ARHGEF40, DNAH17, ABCD4, TPRN, ADGRV1, NPHP3, KHDRBS1, GSE1, TP53I13, OGFOD2, BRMS1L, YKT6, FNDC4, GPKOW, CYTH1, SETD6, ZNF202, ATP6V0A2, CFAP44, ZNF324B, DHX57, FCF1, ZBTB18, RNF112, U2AF1L4, TTF1, GFER, SUGT1, PIK3C2B, PLEKHG5, TXNL1, GALNT11, BRD1, NOXRED1, PTPRH, PRNP, TXNL4A, PHLDA3, ABCC2, FBXO44, SH2B1, NFX1, UBE2Q1, MYCBP2, NFATC4, ADCY5, AGAP4, MROH6, GLRX3, PHF10, CDR2, ANKHD1, SCRN2, WDR54, RBM26, NXPE3, FBXO2, RRAGC, MAMDC4, SH2D5, BDH1, ZNF358, SAMD4A, KIFC2, GSK3A, TET3, CSRP1, SH3BP5L, CBX8, PLEKHH3, SHB, ADGRL1, AVEN, NMB, ADGRB2, MAPK3, CCDC24, SSBP4, ANKRD16, TEX2, PLA2G6, SLC4A2, SAP30L, METTL13, IGSF9B, PDE9A, FARSA, FBXO4, SEPTIN3, BANP, HR, CFAP410, MVD, SPDEF, RAI14, PTAR1, LSR, AGAP3, COL27A1, ZNF641, TTC8, ADAMTSL5, CCND3, CENPX, POLM, RTN4RL1, PURB, PANK1, ATRIP, PRDX5, GLB1L3, ZNF692, ZNF512B, MPND, FBXO31, CPLANE2, MAGED2, PDLIM3, KATNIP, PTK6, LUC7L, DYNLL2, ELOC, KCTD17, CLASRP, CHAF1A, SYNE2, NOXO1, ATP9B, MYH7B, REPS2, ST8SIA5, RNF126, ADAM8, ALYREF, DDX31, SMG9, HNRNPA1L2, RFC2, PITPNM2, CHST2, DHRS4L2, RCN3, ADCY2, POMZP3, PIGX, ATP5PF, HGFAC, HCN1, RPS27A, PACC1, NME2, MALSU1, RAD52, PDE10A, SPATA33, NXF1, ENTPD8, AHNAK, GON7, MXD4, POLD2, C17orf67, CTNNA2, FRMD5, SLC29A4, DUSP15, CACNB1, ZDHHC21, PRMT7, DENND5A, TNK2, HAPSTR2, EPHA2, ZGPAT, DIP2C, SNUPN, PEX7, CLDN15, YBEY, CNIH3, AKR7A3, SPAG8, CLCN6, ATP6AP1, SAAL1, TBC1D32, ZNF821, P3H3, MICOS10, NAPEPLD, FGF22, RUFY1, MYLIP, ENGASE, CCDC148, CASKIN1, TBX2, LRRC37A2, LYSMD4, BICC1, CATSPER2, TRMT2A, PRX, RNF166, TC2N, ZCCHC18, E2F4, ARL3, CC2D1B, FOXO4, RHBDL1, MPP3, SPEG, PLEKHM2, MON1A, TMEM184A, CAPN15, RRP1, ZNF609, CHKB, CNPY3, SDHC, EVA1C, FBXO41, XPO7, LYSMD2, PWWP2B, HSCB, NLRP1, LURAP1, SCRIB, PET117, HDAC3, FERMT3, LRRC73, IL17D, PPP1R12C, DEF6, SLC22A1, C11orf71, PGAP6, ARHGAP22, SLC37A3, TIMM13, JOSD2, ZFTRAF1, C11orf68, KAT5, EN2, CDADC1, ZNF768, EDC3, BLOC1S4, EXOC3, FAM13B, SPR, VKORC1L1, LRRC37B, MLLT10, PARK7, TTC7B, PMVK, MEGF8, DMTN, EMD, ILRUN, RXRB, RNF217, TEKTIP1, DDIT4, METRNL, POLE, SLC12A8, FOXK2, RTKN, SMARCE1, GALK2, STK39, CIC, KPNB1, HILPDA, SLC26A6, PCNX2, ZNF839, PPP1R16A, FEZ1, C21orf58, EPC2, AUNIP, STOML1, TDP1, ZNF142, ASPHD1, EIF4G1, NCBP3, PTCH2, RIMKLB, BCR, ZBTB48, NSD2, TSPY2, MSN, MRPL24, POLR1C, DAPK3, GRK5, TCIRG1, CBARP, CFAP157, TMEM121, C16orf95, SLC4A3, PPFIA4, SLC12A4, JPH1, TRAF2, TEF, SLC9A5, ROGDI, SSUH2, KLF16, ASL, HARBI1, RASSF7, RGS20, TRIM39, CCDC146, TNPO2, HMGXB3, DNMT3A, APLP2, NKX3-2, EGLN2, BCAP31, XYLT1, PNPLA6, ARID3A, MFHAS1, TMEM80, THOP1, NELFCD, GET3, ZNF837, SUSD2, IL10RB, MAP3K9, ETFB, RELB, SPTBN5, BLMH, RSPH14, CCDC78, GCLC, PPAN, STARD10, DERL2, IFI27L1, FCGRT, OBSCN, ITPK1, NDUFAF5, CCM2, DUSP11, PHPT1, IMPDH2, VEGFA, ADAMTS13, CD72, HOMER1, LIN7B, ENKD1, PGBD5, RAPGEF2, JSRP1, WTIP, TXLNG, DCAF4, RPL22L1, PADI2, APOE, DGKA, HAND2, HNRNPAB, H2AZ2, DUS3L, CDC34, ST3GAL4, LEMD2, CCDC43, ATP2A1, FZR1, FKBP8, MRPL53, NLK, RRP9, COPS6, PPP4R3A, ETAA1, PRSS27, RGP1, SUPT6H, SH3TC1, ARAP1, DENND3, SPINDOC, PGD, DNAJB11, RNF5, CDAN1, GTPBP6, SPACA6, KAT14, RAP1A, PLXNB3, LARGE2, ANXA6, RBM12B, TOR4A, ZRANB1, SCART1, MAP3K10, ARIH1, TIMM8B, CIDEB, ZNF286A, STAT5B, PKD2, NKAIN4, UBXN6, ELK1, ARHGEF1, MAP3K5, ADARB2, PIAS4, SLC10A3, TRIP10, MAN2A2, CCZ1, ARF6, TMEM132A, TNRC18, LCAT, KIAA1614, EMC9, CAMTA1, RAPGEF1, ARHGEF11, BRD2, ABCA2, PTP4A2, EIF3G, KCNH8, GTPBP2, FAM149B1, IGDCC3, ARVCF, ANKRD23, CBFB, NAA50, BOD1, KLHL36, PTPN21, DZIP1L, FBL, SMOX, CLCN2, UPP1, AXIN1, STXBP5, PRR5L, CYTH2, WNT10B, CACNG4, TCEA2, PRR14, TMEM51, DRG1, RFLNB, GNL1, MAFK, PPP1R26, PSAP, UBR5, GRAMD4, AFTPH, MUS81, CCNE1, UQCC5, SKI, NDUFB2, UIMC1, HDAC1, MRPS25, GDI1, EWSR1, U2AF2, ATP6V1F, ARHGEF39, ANKMY1, P2RX4, HDAC11, KCNQ5, CTAG2, MEIOC, FOXH1, HEMK1, BLTP1, HEBP2, PABPC1L, EMILIN1, FUNDC1, NFATC3, SLC66A2, CERS2, CPSF4, ATPAF1, GDPD5, IMPA2, TRMT6, KMT5C, STK16, BICDL1, PIF1, PABPC4, HRAS, MAP3K14, TTC7A, GATAD2A, CDS1, FSTL4, DNMT3B, LPAR2, HEXIM1, GADD45A, ACTN2, EVA1B, MAPK13, BATF3, MIIP, GPR162, MRPS34, METTL22, AP2A2, PTP4A3, CCDC102A, SOWAHC, GUSB, ATXN7L3, TFEB, UNKL, PLXNA3, RASGRP2, PEX10, USH2A, TMEM54, INAFM2, SPINK2, RNF170, DIS3L2, MED6, REV3L, PAAF1, SEPTIN4, LAMB3, BIRC7, BAZ2B, MEPCE, TIPE2, PYROXD2, PHF12, ACTN4, NPIPA5, RBFOX2, TMEM42, KCNH3, ARPC5L, CHD3, MMEL1, ZFYVE19, PAQR6, ABCC10, KCTD15, TMC6, MAGEF1, TTLL11, RAB17, NMNAT3, TVP23A, RGL4, DMRTA2, FLOT2, FAM124A, SMG1, SLC25A25, DBNL, COL9A3, PRKRIP1, CRELD2, HSPG2, SIPA1L2, SMCO4, KLHL17, SLC23A3, EDEM1, RAB26, PPFIA3, PYCR2, ZNF395, BRAT1, DVL1, ATG16L2, MYL10, TAF1D, NLE1, MRTO4, TACC3, PDGFRA, EDF1, RNF32, CCNL1, SLC52A2, ZNF561, PARP10, RRP7A, ABHD17A, CLTB, ZNF76, P2RX6, DNAH7, LSM4, FAM89B, UTRN, ABCA7, EXTL1, SMARCD2, KANK3, DDX42, ZNF81, STOX2, GJC2, ANKRD28, NUP210, RFTN1, UQCC4, LYG1, PCNX1, AGER, PIP5K1C, NBEA, ZNF653, RING1, MRM2, MCRIP2, ARID3B, UEVLD, BAIAP3, HPCA, SPMIP1, ARHGEF10L, KCNN1, RHBDL3, MDGA1, SART1, HINFP, ZNF276, DORIP1, ST8SIA1, ENTR1, FAAP20, STMN3, CELSR3, THAP4, SETD1A, DNPH1, CES2, HOXD3, NEDD4L, FKBP10, GNG11, CBLN1, RBM39, PHF23, GGACT, ANKRD13D, CUEDC1, GPSM1, PICALM, JAG2, DTNB, AKT3, MRFAP1, WDFY3, MAFB, TSLIG3C, CCDC28B, LOXL2, WDR4, DEF8, VILL, ST6GALNAC6, DHX36, TRIM45, TERF1, SURF1, TRIM46, RPS6KB2, GTF3C2, MLYCD, ARL4D, FAAH, LRP5, RPUSD1, TYMP, BORCS5, TRIP12, RYK, GABBR1, PSEN2, PELI3, SLC37A1, DPH7, DNHD1, MAPKAP1, LYSET, RYBP, SLC25A20, SPRYD3, AXIN2, YPEL4, KDM6B, CSGALNACT2, FBXO17, SMURF1, G3BP1, PABPN1, NT5C3B, MTA3, CDK19, KLHDC8B, ZC3HAV1L, RNF113A, MED13L, CLK1, IGFBP2, YEATS2, SGSM2, ALDH1A2, TYRO3, PITPNM1, PHACTR1, SEPHS1, EPHB4, KLF15, ASPNAT, LARGE1, TRNP1, USP31, ST3GAL2, PTPN12, NOP53, HIRA, DENND1A, LARP1, XYLT2, VAX2, HOXC13, CASP3, ZC3H7B, RBM5, RBPJ, NCKAP1, TNFRSF10C, SAV1, C11orf96, DLAT, TGM1, PEX11G, DUSP7, MFSD12, NEURL4, PBX4, SPTB, TRA2A, TRIM56, NTN1, STX6, FOSL2, REXO1, UFSP1, ZNF782, ATF1, NOXA1, ITPR1, ZNF205, DGKZ, HMOX2, PCNX3, GIPC1, ABCA5, LLGL2, SCLY, SIRT7, GNPNAT1, PLCB4, SDSL, STKLD1, RAP1GDS1, CSAG1, TMEM39A, TNIP2, IFI27, DMPK, PTGFRN, FUS, TENT4B, COX6C, PARL, DDX51, LIN9, CACNA1H, WRNIP1, OXLD1, B4GALT2, DOCK6, KCNG1, AEBP2, HNRNPUL2, ATP10A, DNAH8, EPHB3, TNFRSF25, WDR27, CRTC1, ATAD3B, DNAJB2, B4GALNT3, FKBP1B, HDGFL2, DNAJC9, FCSK, MAPK11, ARHGEF17, ICAM3, NCK2, CDKN2D, RABEPK, OAZ1, TMTC4, C8orf58, THRA, MZT2A, TMED1, ABCB4, ZNF513, FANCG, ING2, GNAZ, LAMA1, HNRNPL, WDR59, SLC27A4, PLK3, RHBDD3, KIAA0753, STX18, TESK1, PHLDB1, MRFAP1L2, ZBTB22, SUGP1, LZTS3, PRXL2B, FLNB, CPT1B, GIGYF1, HAPSTR1, KDM5D, MAPKAPK5, TARBP2, AMIGO1, ZNF787, SMDT1, NUBP1, PRKCZ, HNRNPA1, ATP13A1, TAOK2, XPO6, CHCHD4, FAM3C, DCST2, ZGLP1, TREH, BFSP2, MMP17, RNF215, APOM, NUDT2, KIF3C, CD82, PDRG1, COL7A1, MBD3, HERC1, MRGBP, TEDC2, DEPDC5, ITPR2, HSD17B14, C2CD2L, SREBF1, SCNN1D, OTUD5, RHOT2, PLEKHG3, TTC13, RANBP1, CARNMT1, ANAPC11, MAN1C1, RUNDC3A, MARF1, NOD1, NDUFAF2, TOM1, ORAI2, PIDD1, HNRNPA1L3, RBM38, HNRNPLL, B3GALT9, GSPT1, MBD1, SHANK3, ELOVL1, NBEAL2, NFRKB, CDK9, GREM2, AKR7L, MAPRE3, ZZEF1, RALY, DHX35, SESN3, CMTM2, CTBP1, PHETA1, NR2C2, SMAD6, CPOX, TMEM266, KCNK7, ATP8B2, DNAJC5, GSG1L, TTC12, FAM228B, ASB1, TTC9B, SDF2L1, NDUFS3, UFSP2, ATP7B, MAT2B, GRPEL1, AAMDC, PPP1R3F, TDP2, DOLPP1, ARPC4, ERLEC1, CCDC154, KDM3B, TERF2, CCZ1B, ARPC1B, FANCE, ZFYVE1, EGFL7, TEDC1, BLVRA, WAPL, ATAD3A, PLXNA2, CAMK2B, TAS1R3, ANKS6, KCTD2, FBF1, ATOSB, C3orf62, C8G, MACF1, THBS3, ATG101, POU2F1, TOP3B, BCL2L2, LRRC1, IGFBP6, ARHGEF25, PBX2, SAP30, SLC27A3, FLYWCH1, CNKSR1, RECQL4, CAPNS1, CRAMP1, ZNF335, DEAF1, NOL7, SLC25A29, MMP15, GALNT3, FURIN, LMBR1L, AIFM3, SURF2, NAB1, ZNF219, GRK3, RAB11FIP3, PARP6, HIC2, PCSK6, PAXIP1, HTRA2, ITSN1, GNAI2, CARD10, CNIH4, INTS15, PLEKHO1, D2HGDH, PRP4K, PPP3CC, IL21R, SLC22A23, ZNF598, STARD9, CAPN10, POMT2, PKN3, DNAJB5, CCS, ATXN7L2, SZT2, FAM89A, ADRA2C, ATXN1L, ZNF587B, SF3B3, UBE2K, INO80B, CELSR2, MSI2, FAM131A, LAMC3, RBM10, ERMP1, TAF1, SELENOH, DCDC2B, RAD51D, EHMT1, OSBP, ESYT2, EMID1, POU3F3, PPP1R14B
